Paper: PMC6351482
Source: Rummagene, which extracts columns of genes from supplementary tables. Genes are given as human symbols even where the study used another organism, and not in the table's order.

Column: fphar-10-00001.nxml--Potential_molecular_targets
Caption: Using the database of 1,752 molecular pathways, we were able to calculate MDS for 8,7**3**  Top 30 molecular targets sorted by MDS and clinically approved drugs using these molecular targetsPIK3CAPIK3R1MAPK1MAPK3HRASPIK3CBAKT1PIK3R2PIK3CDKRASPIK3R3MAP2K1NRASPIK3R5RAF1MAPK8MAP2K2TP53GRB2SOS1RAC1MAPK9EGFRMAPK14MAPK10EGFRELAPRKCANFKB1AKT2
Genes (30): AKT1, AKT2, EGF, EGFR, GRB2, HRAS, KRAS, MAP2K1, MAP2K2, MAPK1, MAPK10, MAPK14, MAPK3, MAPK8, MAPK9, NFKB1, NRAS, PIK3CA, PIK3CB, PIK3CD, PIK3R1, PIK3R2, PIK3R3, PIK3R5, PRKCA, RAC1, RAF1, RELA, SOS1, TP53
